Paper: PMC5176122
Source: Rummagene, which extracts columns of genes from supplementary tables. Genes are given as human symbols even where the study used another organism, and not in the table's order.

Column: hdy201699x8.xlsx-Sheet1-Unnamed_6
Caption: Click here for additional data file
Genes (6): RPS13 RPS19 RPS27 RPS23 CRIM1 RPS20
